Paper: PMC11728931
Source: Rummagene, which extracts columns of genes from supplementary tables. Genes are given as human symbols even where the study used another organism, and not in the table's order.

Column: supplementary_materials.pdf-0-Site
Genes (21): ATAD2 BAIAP3 CCDC181 CGNL1 CNGA1 COLEC12 EPHA1 FAM20C FGFR4 FOXRED1 KLC4 KLHL33 KRTAP19-3 NES NPIPB6 PEG3 RAPGEF2 TCAF2 TCERG1L TOGARAM1 WDR81

Column: supplementary_materials.pdf-1-HIST1H1B
Genes (24): ADAMTS2 ANKLE1 APC2 ARHGAP28 CCDC73 DNHD1 FOXD4L3 FRMD8 KIF6 KLHL10 KRTAP1-1 LRRN4 MAP2 NWD2 PBRM1 PIDD1 RALGAPA2 RIMBP2 RNF10 RNF213 RPS6KL1 SLC25A5 STYXL1 UBXN8

Column: supplementary_materials.pdf-2-ARVCF
Genes (7): DYNC2H1 MYH15 NFRKB NRG1 SCAF8 TACC2 VAV3

Column: supplementary_materials.pdf-3-Unnamed_0
Genes (15): ABCC8 ALDOB ALG3 GCK GLUD1 HADH HNF1A HNF4A HSD17B10 KCNJ11 MPI PCSK1 PMM2 SLC16A1 UCP2
